Source: Rummagene, which extracts columns of genes from supplementary tables. Genes are given as human symbols even where the study used another organism, and not in the table's order.

Genes (6): BAG6 C6orf47 CLIC1 GPANK1 MSH5 PRB3
Column: ohpd-19-51.nxml-Table_2-Group

Paper: PMC11641035
